Gene lists read by software from the paper's tables and supplementary files (Rummagene). Names were converted to human gene symbols, whatever the organism studied; row order is not kept.

Genes (49): FASN RNF126 APEX1 MAP4K1 ACTG1 MDH2 SHOC2 SERPINA1 SRSF5 HDAC1 CYB5R4 DDX47 TDP2 ALDH9A1 POLR1C MCL1 CD247 CCT7 NOP56 ADA GNAI3 FCGR2A YARS1 KLRD1 RALB EIF4A1 AARS1 KLHL2 ATIC DDB1 EZR TLR4 TUBB FBXO21 PRKCH RTN3 EPRS1 TNF NUP214 RRAGD PLEKHF1 GPBP1 H2AC18 IMP3 ATP5F1A CCT3 SNRPB NOP2 CS
Column: mmr-19-06-5263.nxml--A_Degree
Caption: these 4 topological characteristics, suggesting they were hub genes for AS (Tables II and **III**)  Overlapping DEGs according to topological features (degree, closeness centrality, betweenness centrality and average path length)HDAC1YARSEPRSAPEX1ACTG1MDH2TNFCCT3TLR4TUBBFCGR2AKLRD1FASN

Genes (13): FCGR2A EPRS1 FASN MDH2 TLR4 TUBB HDAC1 YARS1 ACTG1 KLRD1 APEX1 CCT3 TNF
Column: mmr-19-06-5263.nxml--Common_genes

Paper: PMC6522869
